Paper: PMC8933392
Gene lists read by software from the paper's tables and supplementary files (Rummagene). Names were converted to human gene symbols, whatever the organism studied; row order is not kept.

Column: 41467_2022_29081_MOESM3_ESM.xlsx-FigS1-Unnamed_1
Genes (23): AKT1, AKT2, AKT3, ATM, CDKN2A, CHEK1, CHEK2, EGFR, ERBB2, ERBB3, ERBB4, IGF1R, MDM2, MDM4, MET, PAK1, PDGFRA, PDGFRB, PIK3CA, PIK3R1, PPM1D, PTEN, TP53
